Paper: PMC9929816
Source: Rummagene, which extracts columns of genes from supplementary tables. Genes are given as human symbols even where the study used another organism, and not in the table's order.

Column: atm-11-02-111.nxml--Groups
Caption: pregnant women, a total of 48 cases had fetal ultrasound abnormalities, as shown in **Table 3**  The details of fetal ultrasonographic findingsG1G2G3G7G5G6G4
Genes (6): BAG6, C6orf47, CLIC1, GPANK1, MSH5, PRB3
